Paper: PMC8119428
Source: Rummagene, which extracts columns of genes from supplementary tables. Genes are given as human symbols even where the study used another organism, and not in the table's order.

Column: 41598_2021_89734_MOESM3_ESM.xlsx-Table_S3-Stemness_genes_and_germ_layer_genes
Caption: single sequence in any genes that completely matches that of the PORE motif (Table **S3**)  Supplementary Information 3
Genes (6): GATA4, GATA6, HES4, NANOG, NKX3-1, SOX2

Column: 41598_2021_89734_MOESM4_ESM.xlsx-Table_S4-Table_S4_Candidate_PORE_gene_functions
Caption: signaling pathways such as the Hippo, MAP, and calcium signaling pathways (Fig. 5B, Table **S4**)  Supplementary Information 4
Genes (14): ATXN3, CDH13, GADD45G, MAPK10, MYO3A, PARD3, PKHD1, POU6F2, PRKX, RORA, SMARCAD1, TEAD1, TRPS1, ZNF516

Column: 41598_2021_89734_MOESM6_ESM.xlsx-Sheet1-Candidate_PORE_genes_potentially_bound_and_regulated_by_OCT4
Caption: that only differs the PORE motif (ATTTGAAATGCAAAT) by one single nucleotide (Table S2 and **S6**)  Supplementary Information 6
Genes (167): AFF2, AMZ1, ANKRD30A, ANKRD30B, ANXA4, APH1B, APOL3, ARHGAP32, ARHGEF9, ATM, ATXN3, AVPR1A, B4GALT6, B9D1, BIVM, CCT7, CD40LG, CDCA7, CDH13, CEP43, CFAP47, CFAP58, CFAP69, CIBAR1, CIROZ, CMTR2, CPAP, CPEB3, CPSF6, CRB1, CREBRF, CRIP3, CROCC2, CXCL12, DDX6, DGKB, DLX5, DNAH12, EEF1AKMT2, ENPP5, EXTL2, FAM184A, FGF13, FNDC3B, FSTL1, GADD45G, GALNT18, GASK1B, GDA, GLS, GNA11, GPR15, GPR88, HACD2, HECW2, IFT38, INTS13, KSR1, LANCL3, LONRF2, LRFN5, LYRM4, MAP3K2, MAPK10, MAPKAPK5, MARF1, MBLAC2, MBNL2, MBOAT2, MDFIC2, MOV10, MTFR1, MTFR2, MYO3A, NCKAP5, NCOA2, NF1, NFYA, NR1D2, NSL1, NUDT9, OGFRL1, OPN5, P4HA3, PANX1, PAPSS1, PARD3, PGM5, PHF11, PIK3C2G, PKHD1, POU6F2, PPP1R3A, PRELID2, PRKX, PROM2, PRPF18, PSMA5, PSMD5, PSORS1C1, PTCHD4, PTPN3, PTPN4, RALBP1, RALGAPA1, RAP1A, RBM12B, RBM48, RBPJ, REXO2, RHOH, RIF1, RNF130, RORA, SCN1A, SDR16C5, SESN1, SETDB2-PHF11, SH3BP4, SHC3, SHROOM3, SLC26A7, SLC35A3, SLCO5A1, SMARCAD1, SOWAHC, SPATA3, SPECC1, SPHKAP, SPMIP3, SPOPL, SRGAP1, ST6GALNAC5, STXBP5, STXBP5L, SUGT1, SUPT3H, TC2N, TEAD1, TEX15, TFDP2, TMEM230, TNRC6B, TRAPPC12, TRAPPC3L, TRIM71, TRPS1, TSHR, TTF2, TTN, TXNDC5, UBXN7, UNC13C, USP26, VCPKMT, ZHX1, ZHX1-C8orf76, ZNF148, ZNF286A, ZNF454, ZNF516, ZNF641, ZNF705A, ZNF706, ZNF804B, ZNG1A, ZNG1E

Column: 41598_2021_89734_MOESM6_ESM.xlsx-Sheet1-Unnamed_1
Caption: that only differs the PORE motif (ATTTGAAATGCAAAT) by one single nucleotide (Table S2 and **S6**)  Supplementary Information 6
Genes (98): AFF2, AMZ1, ANKRD30A, ANXA4, APH1B, ARHGEF9, ATM, ATXN3, AVPR1A, B4GALT6, B9D1, BIVM, CAPN6, CCT7, CDCA7, CEP43, CPAP, CPEB3, CPSF6, CRIP3, CXCL12, DAB1, DDX6, DENND2C, DLG2, DLX5, EIF4E, ENPP5, EXTL2, FAM184A, FNDC3B, FSTL1, GADD45G, GLS, GNA11, GPR88, GRID2, HECW2, IFT38, LANCL3, LRFN5, LYPLAL1, LYRM4, MAGI2, MAP3K2, MAPK10, MAPKAPK5, MBLAC2, MBOAT2, MED12L, MFHAS1, MOV10, MTFR1, MYO3A, NCOA2, NF1, NFYA, NR1D2, NSL1, NUDT9, OGFRL1, PABIR3, PANX1, PAPSS1, PARD3, PHF11, POU6F2, PRELID2, PRPF18, PSMA5, PTPN4, RALBP1, RALGAPA1, RAP1A, RBPJ, RIF1, RNF130, RORA, SESN1, SH3BP4, SHROOM3, SLC35A3, SLCO5A1, SMARCAD1, SPOPL, SRGAP1, ST6GALNAC5, STXBP5, SUPT3H, TC2N, TEAD1, TFDP2, TNRC6B, UBXN7, ZNF148, ZNF286A, ZNF516, ZNG1E

Column: 41598_2021_89734_MOESM5_ESM.xlsx-Table_S5-All_RT-PCR_Primers
Caption: housekeeping gene PBGD (HMBS). The sequences of all RT-PCR primers were listed in Table **S5**  Supplementary Information 5
Genes (42): ATXN3, CAPN6, CDH13, DAB1, DENND2C, DLG2, DMXL2, EIF4E, GADD45G, GAPDH, GATA4, GATA6, GRID2, HES4, HMBS, KDM1A, KRT18, LYPLAL1, MAGI2, MAP2, MAPK10, MED12L, MEF2C, MFHAS1, MYO3A, NANOG, NKX3-1, PABIR3, PARD3, PKHD1, POU5F1, POU6F2, PRKX, RNF14, RORA, SMARCAD1, SOX2, SUPT3H, SYT16, TEAD1, TRPS1, ZNF516

Column: 41598_2021_89734_MOESM2_ESM.xlsx-Table_S2-Candidate_PORE_gene_list
Caption: list of PORE genes that contain one or more PORE motif sequences (ATTTGAAATGCAAAT)9 (Table **S2**)  Supplementary Information 2
Genes (27): CAPN6, CDH13, DAB1, DENND2C, DLG2, DMXL2, EIF4E, GRID2, LYPLAL1, MAGI2, MAPK10, MED12L, MFHAS1, MYO3A, PABIR3, PARD3, PKHD1, POU6F2, PRKX, RNF14, RORA, SMARCAD1, SUPT3H, SYT16, TEAD1, TRPS1, ZNF516
